Source: Rummagene, which extracts columns of genes from supplementary tables. Genes are given as human symbols even where the study used another organism, and not in the table's order.

Genes (366): ABHD3 ABLIM1 ACIN1 ACSL3 ACTB ACTG1 ACVR2B ADAMTS6 ADD1 ADGRL2 AGAP1 AGO2 AKT3 AMMECR1L AMOT ANKRD28 ANXA1 AP2A1 AP3B1 APAF1 APOL2 ARF4 ARHGAP42 ARHGEF18 ARID1A ARIH2 ARL6IP1 ARNT ASXL2 ASXL3 ASZ1 ATL2 ATP2A2 ATP6V1E1 ATXN1 B3GALNT2 B4GALT2 BAG3 BBC3 BCL2L11 BECN1 BMF BNIP3 BNIP3L BRAP BRD1 BRWD1 C15orf40 C19orf12 CABYR CAMKK1 CASP3 CCDC142 CCSAP CCT3 CDC25C CDC27 CDK6 CDKN1C CEMIP2 CENPT CERS2 CHCHD2 CHORDC1 CHSY1 CIAPIN1 CLIC1 CNOT1 CNRIP1 COG5 CORO1A CPSF6 CREBZF CROT CSTF2T CTCF CTNNB1 CXCL12 CXorf38 CYP1B1 DDAH1 DDIT4 DDX3Y DDX6 DENR DERL2 DHX15 DICER1 DIRAS3 DKK2 DNAJB14 DVL2 DYNC1H1 DYNC2I2 DYRK3 E2F3 EEF1A1 EIF2AK1 EIF2S3 EIF4G3 ELAVL2 ERBB4 ERC1 ESR1 ETS1 EVL EXO5 EXOC8 FARSA FBN3 FBXL18 FBXO28 FICD FLNA FMR1 FOS FOXO3 FSCN1 FUS GALNT3 GATAD2B GCN1 GID8 GJA1 GLYR1 GPR107 GRB10 GTF2E1 H2AC20 H2AC6 H2AC8 H3C13 H3C4 HECTD1 HECTD2 HIVEP1 HMBOX1 HMGXB4 HNRNPA0 HNRNPD HOXB5 HOXC10 HSPA1B ICAM1 IQCE KHSRP KIF16B KIT KLF9 KLHDC10 KLHL8 KPNA2 KPNA6 LAMTOR5 LDHB LGTN LHFPL2 LIMS1 LRATD1 LRP6 LYN LYSMD1 MAP3K2 MAPK10 MAT2A MBD2 MBNL1 MDFIC MDM2 MEOX2 MFN2 MGMT MIDN MIEN1 MKI67 MKKS MMP2 MTSS2 MYBL1 MYLIP NABP2 NAIP NDFIP1 NDUFB5 NDUFS1 NFYA NFYC NHSL1 NME2 NOP58 NR2C2AP NT5DC2 NUCLEOLIN NUF2 NUFIP2 NUP205 NUP210 OIP5 PAFAH1B2 PAIP2 PAK1 PALB2 PANK3 PCDHA1 PCDHA10 PCDHA11 PCDHA12 PCDHA13 PCDHA2 PCDHA3 PCDHA4 PCDHA5 PCDHA6 PCDHA7 PCDHA8 PCDHAC1 PCDHAC2 PDGFA PDIK1L PEG10 PELO PEX1 PEX19 PGPEP1 PHF12 PHF21A PIK3R1 PITPNM1 PKM PLOD2 PLP2 PNRC2 POGZ POLG POU3F2 PPP1R14C PPP1R15B PPP2R2A PPP6C PRDM16 PRPS1L1 PSMB5 PSMD4 PTBP3 PTEN PTPRF PXN RAB1A RAB5C RACGAP1 RAD51 RB1 RBM33 RBM39 RBM6 RBMS2 RECK RHOA RIMOC1 RNF20 RNF4 RNF44 RNPS1 RPL15 RPL21 RPLP0 RPS24 RPS7 RUNDC3B RUNX1 SAPCD2 SELE SEPHS1 SERPINH1 SF1 SF3B3 SGTA SHLD2 SIRT1 SKI SKIC8 SLC10A7 SLC19A3 SLC25A36 SLC30A7 SLC6A9 SMC2 SMCHD1 SNX4 SOCS1 SOCS3 SOX11 SPAG5 SPRYD3 SPTSSA SRP68 SRSF2 SSX2IP STAMBP STAT5A STMN1 STN1 TBK1 TCEAL1 TDRP TFAP2A TIAM1 TICAM1 TIMP3 TIPARP TLE4 TMCC1 TMED7 TMEM132B TMEM168 TMEM183A TMEM245 TMEM248 TMEM64 TNFSF10 TNIP1 TNKS2 TOB2 TOMM20 TP53 TRAF4 TRAT1 TRIM28 TRPC3 TRPS1 TSC22D2 TSN TSPAN13 TUB TUBA1C UBC UBE2J1 UBE2N UBN2 UHRF1 UNC13B UQCR10 USP18 USP28 UTP14A VANGL1 VPS53 WEE1 XRCC6 YOD1 YWHAB YWHAE YY1 ZBTB37 ZBTB5 ZEB2 ZFP1 ZFP30 ZKSCAN8 ZNF236 ZNF275 ZNF35 ZNF571 ZNF652 ZNF805 ZYX
Column: jcav10p2520s2.xlsx-total_validated_1577_genes-CDKN1B
Caption: Supplementary table 1  Click here for additional data file

Genes (389): ABCG2 ABLIM1 ACACA ACTB ACTG1 AGO2 AHSA1 AKT3 ALG3 AP1B1 APP ARHGAP42 ARID1A ARK2N ARL6IP1 ATF5 ATOSA ATP11B ATP7B ATXN7L3 AUTS2 B3GALNT2 BAG6 BBC3 BCL2L11 BMF BPTF BRWD1 C19orf12 C8orf33 CABYR CANX CAPRIN1 CASC3 CASKIN2 CAST CBX2 CCDC47 CDC27 CDK18 CDK6 CDKL5 CDKN1B CDKN1C CEMIP2 CEP250 CERS2 CHORDC1 CIAPIN1 CKAP2 CLDN23 COG5 COIL COL5A2 CORO1A CPSF6 CSAG1 CSNK1G1 CSTF2T DAG1 DARS2 DAXX DAZAP1 DBN1 DBNL DCAF7 DDX21 DDX6 DERA DERL2 DICER1 DIRAS3 DKK2 DMWD DNAJB14 DOCK5 DPP8 DYRK3 EEF2 EIF2S1 EIF2S3 EIF3B EIF3I ELOB ENO1 EPB41L2 ERCC6L ESR1 ETS1 EXO5 EXOC8 EXOSC1 EXOSC10 EZR FAM53C FASN FAT1 FBXL18 FBXO21 FBXW2 FICD FLNA FOS FOXO1 FOXO3 FPGS FUBP1 FYTTD1 GALNT3 GANAB GCN1 GDI1 GDI2 GJA1 GLO1 GLRX5 GNAI2 GNAI3 GPR107 GRB10 GTF3C5 H4C15 HAUS8 HCFC1 HDGF HDLBP HERC4 HES1 HEXIM1 HIPK2 HMBOX1 HMGA1 HNRNPD HNRNPH1 HOXA13 HSP90AA1 HSPA14 HYCC2 IARS1 ICAM1 ILK INPP4B IPO5 IRAK1 IRF2BP2 IRS4 ISG20L2 JTB KIF3B KIF4A KIF5C KIT KITLG KLHDC10 KLHL27 KLHL8 KMT2D KNSTRN KPNA2 KPNA6 KPNB1 LGALS3BP LRATD1 LRP10 LUC7L2 LYN LYPLA1 MACF1 MAK16 MAP1B MAT2A MAZ MCM3 MCM3AP MCM7 MDH2 MDM2 MDN1 MEA1 MEGF9 MESD MGAT4B MGMT MIDN MINK1 MKKS MMP1 MORF4L1 MROH1 MROH8 MTA2 MTRFR MYC MYLIP NARS1 NCAPD2 NCKAP5L NDC1 NFS1 NGRN NKAPD1 NKRF NLE1 NOLC1 NSMF NSUN5 OAZ2 OGFOD1 OIP5 OLA1 OSBPL10 PACS2 PAFAH1B2 PAIP2 PAN2 PANK3 PARK7 PBX2 PCBP2 PCNT PDIK1L PDXDC1 PEBP1 PELI2 PFN1 PGPEP1 PHACTR4 PHAX PHRF1 PIGQ PIP5K1A PIWIL1 PKM PKP2 PLXNB2 PLXNC1 PNRC2 POLD2 POLE POM121 POMGNT1 PPM1H PPP1R14C PPP2R1A PPP2R2A PPP6C PPRC1 PRDM1 PRDX4 PRICKLE4 PRPS1L1 PRRC2A PSMC4 PTBP3 PTDSS2 PTEN QKI RABL6 RANBP10 RAP1GAP2 RBM10 RBM15B RBMS2 RBSN RECK RFC1 RIMOC1 RNF10 RNF215 RNF4 RNPS1 RPL12 RPL8 RPS17 RPS2 RUNX2 SACK1G SAP30L SAPCD2 SART1 SCARB2 SDHA SEC24C SELE SERPINH1 SERTAD4 SETD1B SF3B3 SHISA2 SHLD2 SKIC2 SLC10A7 SLC19A3 SLC25A10 SLC25A36 SLC25A51 SLC35A2 SLC37A4 SLFN11 SMAD5 SMARCA4 SMC2 SMC6 SNX4 SOD2 SON SORT1 SPTBN2 SRRM2 SRRT SRSF2 SS18 SSH2 SSX2IP STMN1 STN1 STOX2 SUN2 SV2A TANGO6 TATDN2 TCEAL1 TCERG1 TCOF1 TEX10 TFAP2A THOP1 TIMM50 TIMP3 TIPARP TLE3 TLN1 TMCC1 TMED7 TMEM245 TMUB1 TNFSF10 TNRC6B TOM1 TOP3A TP53 TP53BP2 TRAP1 TRAT1 TRIM44 TRMT5 TRPS1 TSPAN13 TXN UBA1 UBE2N UBIAD1 UBN2 UBR7 UHRF2 UROD USP15 USP9X VANGL1 VCL VCP VGLL4 WDR6 XPO6 YLPM1 YWHAG YY1AP1 ZBTB35 ZBTB37 ZBTB5 ZBTB7A ZEB2 ZFAND5 ZFP1 ZFP30 ZFYVE16 ZFYVE9 ZMYND11 ZNF236 ZNF275 ZNF460 ZNF652 ZNF708 ZNF714 ZNF770 ZNF772 ZNF805 ZNRD2 ZW10
Column: jcav10p2520s2.xlsx-total_validated_1577_genes-STAT5A
Caption: Supplementary table 1  Click here for additional data file

Genes (633): ABCG2 ABHD3 ABLIM1 ACACA ACIN1 ACSL3 ACTB ACTG1 ACVR2B ADAMTS6 ADD1 ADGRL2 AGAP1 AGO2 AHSA1 AKT3 ALG3 AMMECR1L AMOT ANKRD28 ANXA1 AP1B1 AP2A1 AP3B1 APAF1 APOL2 APP ARF4 ARHGAP42 ARHGEF18 ARID1A ARIH2 ARK2N ARL6IP1 ARNT ASXL2 ASXL3 ASZ1 ATF5 ATL2 ATOSA ATP11B ATP2A2 ATP6V1E1 ATP7B ATXN1 ATXN7L3 AUTS2 B3GALNT2 B4GALT2 BAG3 BAG6 BBC3 BCL2L11 BECN1 BMF BNIP3 BNIP3L BPTF BRAP BRD1 BRWD1 C15orf40 C19orf12 C8orf33 CABYR CAMKK1 CANX CAPRIN1 CASC3 CASKIN2 CASP3 CAST CBX2 CCDC142 CCDC47 CCSAP CCT3 CDC25C CDC27 CDK18 CDK6 CDKL5 CDKN1C CEMIP2 CENPT CEP250 CERS2 CHCHD2 CHORDC1 CHSY1 CIAPIN1 CKAP2 CLDN23 CLIC1 CNOT1 CNRIP1 COG5 COIL COL5A2 CORO1A CPSF6 CREBZF CROT CSAG1 CSNK1G1 CSTF2T CTCF CTNNB1 CXCL12 CXorf38 CYP1B1 DAG1 DARS2 DAXX DAZAP1 DBN1 DBNL DCAF7 DDAH1 DDIT4 DDX21 DDX3Y DDX6 DENR DERA DERL2 DHX15 DICER1 DIRAS3 DKK2 DMWD DNAJB14 DOCK5 DPP8 DVL2 DYNC1H1 DYNC2I2 DYRK3 E2F3 EEF1A1 EEF2 EIF2AK1 EIF2S1 EIF2S3 EIF3B EIF3I EIF4G3 ELAVL2 ELOB ENO1 EPB41L2 ERBB4 ERC1 ERCC6L ESR1 ETS1 EVL EXO5 EXOC8 EXOSC1 EXOSC10 EZR FAM53C FARSA FASN FAT1 FBN3 FBXL18 FBXO21 FBXO28 FBXW2 FICD FLNA FMR1 FOS FOXO1 FOXO3 FPGS FSCN1 FUBP1 FUS FYTTD1 GALNT3 GANAB GATAD2B GCN1 GDI1 GDI2 GID8 GJA1 GLO1 GLRX5 GLYR1 GNAI2 GNAI3 GPR107 GRB10 GTF2E1 GTF3C5 H2AC20 H2AC6 H2AC8 H3C13 H3C4 H4C15 HAUS8 HCFC1 HDGF HDLBP HECTD1 HECTD2 HERC4 HES1 HEXIM1 HIPK2 HIVEP1 HMBOX1 HMGA1 HMGXB4 HNRNPA0 HNRNPD HNRNPH1 HOXA13 HOXB5 HOXC10 HSP90AA1 HSPA14 HSPA1B HYCC2 IARS1 ICAM1 ILK INPP4B IPO5 IQCE IRAK1 IRF2BP2 IRS4 ISG20L2 JTB KHSRP KIF16B KIF3B KIF4A KIF5C KIT KITLG KLF9 KLHDC10 KLHL27 KLHL8 KMT2D KNSTRN KPNA2 KPNA6 KPNB1 LAMTOR5 LDHB LGALS3BP LGTN LHFPL2 LIMS1 LRATD1 LRP10 LRP6 LUC7L2 LYN LYPLA1 LYSMD1 MACF1 MAK16 MAP1B MAP3K2 MAPK10 MAT2A MAZ MBD2 MBNL1 MCM3 MCM3AP MCM7 MDFIC MDH2 MDM2 MDN1 MEA1 MEGF9 MEOX2 MESD MFN2 MGAT4B MGMT MIDN MIEN1 MINK1 MKI67 MKKS MMP1 MMP2 MORF4L1 MROH1 MROH8 MTA2 MTRFR MTSS2 MYBL1 MYC MYLIP NABP2 NAIP NARS1 NCAPD2 NCKAP5L NDC1 NDFIP1 NDUFB5 NDUFS1 NFS1 NFYA NFYC NGRN NHSL1 NKAPD1 NKRF NLE1 NME2 NOLC1 NOP58 NR2C2AP NSMF NSUN5 NT5DC2 NUCLEOLIN NUF2 NUFIP2 NUP205 NUP210 OAZ2 OGFOD1 OIP5 OLA1 OSBPL10 PACS2 PAFAH1B2 PAIP2 PAK1 PALB2 PAN2 PANK3 PARK7 PBX2 PCBP2 PCDHA1 PCDHA10 PCDHA11 PCDHA12 PCDHA13 PCDHA2 PCDHA3 PCDHA4 PCDHA5 PCDHA6 PCDHA7 PCDHA8 PCDHAC1 PCDHAC2 PCNT PDGFA PDIK1L PDXDC1 PEBP1 PEG10 PELI2 PELO PEX1 PEX19 PFN1 PGPEP1 PHACTR4 PHAX PHF12 PHF21A PHRF1 PIGQ PIK3R1 PIP5K1A PITPNM1 PIWIL1 PKM PKP2 PLOD2 PLP2 PLXNB2 PLXNC1 PNRC2 POGZ POLD2 POLE POLG POM121 POMGNT1 POU3F2 PPM1H PPP1R14C PPP1R15B PPP2R1A PPP2R2A PPP6C PPRC1 PRDM1 PRDM16 PRDX4 PRICKLE4 PRPS1L1 PRRC2A PSMB5 PSMC4 PSMD4 PTBP3 PTDSS2 PTEN PTPRF PXN QKI RAB1A RAB5C RABL6 RACGAP1 RAD51 RANBP10 RAP1GAP2 RB1 RBM10 RBM15B RBM33 RBM39 RBM6 RBMS2 RBSN RECK RFC1 RHOA RIMOC1 RNF10 RNF20 RNF215 RNF4 RNF44 RNPS1 RPL12 RPL15 RPL21 RPL8 RPLP0 RPS17 RPS2 RPS24 RPS7 RUNDC3B RUNX1 RUNX2 SACK1G SAP30L SAPCD2 SART1 SCARB2 SDHA SEC24C SELE SEPHS1 SERPINH1 SERTAD4 SETD1B SF1 SF3B3 SGTA SHISA2 SHLD2 SIRT1 SKI SKIC2 SKIC8 SLC10A7 SLC19A3 SLC25A10 SLC25A36 SLC25A51 SLC30A7 SLC35A2 SLC37A4 SLC6A9 SLFN11 SMAD5 SMARCA4 SMC2 SMC6 SMCHD1 SNX4 SOCS1 SOCS3 SOD2 SON SORT1 SOX11 SPAG5 SPRYD3 SPTBN2 SPTSSA SRP68 SRRM2 SRRT SRSF2 SS18 SSH2 SSX2IP STAMBP STAT5A STMN1 STN1 STOX2 SUN2 SV2A TANGO6 TATDN2 TBK1 TCEAL1 TCERG1 TCOF1 TDRP TEX10 TFAP2A THOP1 TIAM1 TICAM1 TIMM50 TIMP3 TIPARP TLE3 TLE4 TLN1 TMCC1 TMED7 TMEM132B TMEM168 TMEM183A TMEM245 TMEM248 TMEM64 TMUB1 TNFSF10 TNIP1 TNKS2 TNRC6B TOB2 TOM1 TOMM20 TOP3A TP53 TP53BP2 TRAF4 TRAP1 TRAT1 TRIM28 TRIM44 TRMT5 TRPC3 TRPS1 TSC22D2 TSN TSPAN13 TUB TUBA1C TXN UBA1 UBC UBE2J1 UBE2N UBIAD1 UBN2 UBR7 UHRF1 UHRF2 UNC13B UQCR10 UROD USP15 USP18 USP28 USP9X UTP14A VANGL1 VCL VCP VGLL4 VPS53 WDR6 WEE1 XPO6 XRCC6 YLPM1 YOD1 YWHAB YWHAE YWHAG YY1 YY1AP1 ZBTB35 ZBTB37 ZBTB5 ZBTB7A ZEB2 ZFAND5 ZFP1 ZFP30 ZFYVE16 ZFYVE9 ZKSCAN8 ZMYND11 ZNF236 ZNF275 ZNF35 ZNF460 ZNF571 ZNF652 ZNF708 ZNF714 ZNF770 ZNF772 ZNF805 ZNRD2 ZW10 ZYX
Column: jcav10p2520s2.xlsx-total_validated_1577_genes-CDKN1B_1
Caption: Supplementary table 1  Click here for additional data file

Genes (14): BBC3 BCL2L11 BMF BNIP3L CDKN1B CDKN1C DDIT4 ESR1 FOS ICAM1 PIK3R1 PTEN TBK1 TIMP3
Column: jcav10p2520s2.xlsx-total_validated_1577_genes-KIT
Caption: Supplementary table 1  Click here for additional data file

Genes (12): BBC3 BCL2L11 CDKN1B CDKN1C ESR1 FOS MMP1 PPP2R2A PTEN SOD2 STAT5A TIMP3
Column: jcav10p2520s2.xlsx-total_validated_1577_genes-KIT_1
Caption: Supplementary table 1  Click here for additional data file

Genes (18): BBC3 BCL2L11 BMF BNIP3L CDKN1B CDKN1C DDIT4 ESR1 FOS ICAM1 MMP1 PIK3R1 PPP2R2A PTEN SOD2 STAT5A TBK1 TIMP3
Column: jcav10p2520s2.xlsx-total_validated_1577_genes-KIT_2
Caption: Supplementary table 1  Click here for additional data file

Genes (292): AADAC AADACL2 ABCA1 ABCA8 ABCB11 ABCB5 ABCC5 ABCD2 ABCG4 ABCG8 ABHD2 ABHD3 ABLIM1 ABTB2 ACAD11 ACADL ACADM ACAT2 ACER3 ACIN1 ACOX1 ACSL3 ACSM5 ACSS1 ACSS2 ACTB ACTC1 ACTG1 ACTL7A ACTR2 ACTR3 ACTR3C ACVR1B ACVR2A ACVR2B ADAM11 ADAM12 ADAM17 ADAM22 ADAM28 ADAMTS2 ADAMTS5 ADAMTS6 ADCYAP1R1 ADD1 ADD3 ADGB ADGRL2 ADH6 ADHFE1 ADIPOR1 ADNP2 AEN AFF1 AFF2 AGAP1 AGFG1 AGL AGO1 AGO2 AGO4 AGPAT4 AGPS AGTPBP1 AHRR AIDA AJAP1 AKAP13 AKAP5 AKNAD1 AKT3 ALCAM ALDH16A1 ALDH1A1 ALDH1B1 ALG6 ALG8 AMACR AMIGO1 AMMECR1 AMMECR1L AMOT AMPH AMZ1 ANAPC16 ANGPTL2 ANK1 ANK2 ANK3 ANKFY1 ANKHD1 ANKIB1 ANKLE2 ANKRD10 ANKRD12 ANKRD28 ANKRD34C ANKRD52 ANKS1B ANO1 ANO10 ANP32B ANTXR2 ANXA1 ANXA3 AP1AR AP1G1 AP1S3 AP2A1 AP3B1 AP3B2 AP3M1 APAF1 APBB1 APC APLP2 APOBEC1 APOL2 APOLD1 APPBP2 APPL1 AQP12A AQP12B AQP3 AQP4 ARAP2 ARF1 ARF4 ARFGEF1 ARFIP1 ARHGAP11A ARHGAP12 ARHGAP18 ARHGAP26 ARHGAP28 ARHGAP31 ARHGAP32 ARHGAP42 ARHGEF12 ARHGEF17 ARHGEF18 ARHGEF37 ARHGEF38 ARID1A ARID2 ARL13B ARL4D ARL5A ARL6IP1 ARL6IP5 ARL8B ARMC1 ARMC7 ARNT ARRDC4 ARSB ASAP1 ASB11 ASB4 ASB5 ASB7 ASCL4 ASNSD1 ASPA ASPH ASXL2 ASXL3 ASZ1 ATAD2B ATAT1 ATF2 ATF3 ATF6 ATF7 ATF7IP2 ATG12 ATG4A ATG7 ATL2 ATM ATOX1 ATP1A1 ATP1B2 ATP1B3 ATP2A2 ATP2B2 ATP2B3 ATP2B4 ATP6AP1 ATP6V1D ATP6V1E1 ATP6V1G2 ATP6V1H ATP7A ATP9A ATRNL1 ATXN1 ATXN1L ATXN2 ATXN7L1 ATXN7L3 AVL9 AXIN2 AZI2 B3GAT2 B3GNT5 B4GALT2 BAALC BAG3 BAG5 BARD1 BBC3 BBOX1 BBS4 BBX BCAT1 BCHE BCL10 BCL2L11 BCL2L13 BCL2L14 BCL9 BEAN1 BEGAIN BEND4 BFSP2 BICD1 BMAL2 BMF BMI1 BMP2K BMP6 BMP7 BMPR1A BMPR2 BNIP3 BNIP3L BOD1L1 BORCS6 BRCA2 BRD1 BRD8 BRD9 BRINP3 BRIX1 BRK1 BROX BRWD1 BRWD3 BSDC1 BTBD3 BTBD7 BTF3L4 BZW1 C15orf40 C19orf12 C2CD4A C6 CA12 CA8 CABYR CACNA2D1 CACNB2 CACNB4 CADM2 CALB1 CALCB CALHM3 CALM1 CAMK1D CAMKK1 CAMKK2 CAMSAP2 CAMTA1 CAND1 CANX CAPN6 CAPN7 CAPN8 CAPN9 CAPRIN2 CARD8 CARF CARM1 CASK CASP10 CASP3 CASR CASZ1 GOLM2 POPDC1 RIMOC1
Column: jcav10p2520s2.xlsx-total_validated_1577_genes-A4GNT
Caption: Supplementary table 1  Click here for additional data file

Genes (315): AADAC AADACL2 ABCA1 ABCA8 ABCB11 ABCB5 ABCC5 ABCD2 ABCG4 ABCG8 ABHD2 ABI2 ABLIM1 ABTB2 ACACA ACAD11 ACADL ACADM ACER3 ACSL3 ACSM5 ACSS1 ACSS2 ACTB ACTC1 ACTG1 ACTL7A ACTR2 ACTR3 ACTR3C ACVR1B ACVR2A ADAM11 ADAM17 ADAM22 ADAM28 ADAMTS5 ADAMTS6 ADCYAP1R1 ADD3 ADGB ADH6 ADHFE1 ADIPOR1 ADNP2 AEN AFAP1 AFF1 AFF2 AGAP1 AGFG1 AGL AGO1 AGO2 AGO4 AGPAT4 AGPS AGTPBP1 AHRR AHSA1 AIDA AJAP1 AKAP13 AKAP5 AKNAD1 AKT3 ALCAM ALDH1A1 ALDH1B1 ALDH2 ALG3 ALG6 ALG8 AMIGO1 AMMECR1 AMPH AMZ1 ANAPC16 ANGPTL2 ANK3 ANKFY1 ANKHD1 ANKIB1 ANKLE2 ANKRD10 ANKRD12 ANKRD28 ANKRD34C ANKRD52 ANKS1B ANO1 ANO10 ANP32B ANTXR2 ANXA1 ANXA3 AP1AR AP1B1 AP1G1 AP1S2 AP1S3 AP3B1 AP3B2 AP3M1 APAF1 APC APCDD1L APLP2 APOBEC1 APOL2 APOLD1 APP APPBP2 APPL1 AQP12A AQP12B AQP3 AQP4 ARAP2 ARF1 ARF4 ARFGEF1 ARFIP1 ARHGAP11A ARHGAP12 ARHGAP26 ARHGAP28 ARHGAP32 ARHGAP42 ARHGEF12 ARHGEF17 ARHGEF37 ARHGEF38 ARHGEF7 ARID1A ARID2 ARIH1 ARL13B ARL4D ARL5A ARL6IP1 ARL6IP5 ARMC1 ARNT ARRDC4 ARSB ASAP1 ASB11 ASB4 ASB5 ASB7 ASCL4 ASNSD1 ASPA ASPH ASXL3 ATAD1 ATAD2B ATAT1 ATF2 ATF3 ATF5 ATF6 ATF7 ATF7IP2 ATG12 ATG7 ATM ATOX1 ATP11B ATP13A2 ATP1A1 ATP1B1 ATP1B2 ATP1B3 ATP2B2 ATP2B3 ATP2B4 ATP6AP1 ATP6V1E1 ATP6V1G2 ATP6V1H ATP7A ATP7B ATP9A ATRNL1 ATXN1 ATXN1L ATXN2 ATXN7L1 ATXN7L3 AUTS2 AVL9 AXIN2 AZI2 B3GAT2 B3GNT5 BAALC BAG3 BAG5 BAG6 BARD1 BAZ2A BBC3 BBOX1 BBS4 BBX BCAT1 BCHE BCL11B BCL2L11 BCL2L13 BCL2L14 BCL2L15 BCL9 BEAN1 BEGAIN BEND4 BFSP2 BICD1 BMAL2 BMF BMI1 BMP2K BMP6 BMPR1A BMPR2 BNIP3L BOD1L1 BORCS6 BPTF BRCA1 BRD1 BRD8 BRD9 BRINP3 BRIX1 BRK1 BROX BRWD1 BRWD3 BSDC1 BTBD3 BTBD7 BTF3L4 BZW1 C19orf12 C2CD4A C6 C8orf33 CA12 CA8 CABYR CACNA2D1 CACNB2 CACNB4 CADM2 CALB1 CALCB CALM1 CAMK1D CAMKK1 CAMKK2 CAMSAP2 CAMTA1 CAND1 CANX CAPN6 CAPN7 CAPN8 CAPN9 CAPRIN1 CAPRIN2 CARF CARM1 CASC3 CASK CASKIN2 CASP10 CASR CAST CASZ1 CAV2 CBFB CBR4 CBX2 CBX5 CC2D1B CCDC117 CCDC121 CCDC126 CCDC141 CCDC148 CCDC150 CCDC163 CCDC171 CCDC18 CCDC180 CCDC186 CCDC33 CCDC47 CCDC50 CFAP210 CFAP263 GOLM2 ITPRID1 MTRFR NKAPD1 POPDC1 RIMOC1 WASHC3 ZNG1A ZNG1B ZNG1E ZNG1F
Column: jcav10p2520s2.xlsx-total_validated_1577_genes-A4GNT_1
Caption: Supplementary table 1  Click here for additional data file

Genes (366): AADAC AADACL2 ABCA1 ABCA8 ABCB11 ABCB5 ABCC5 ABCD2 ABCG4 ABCG8 ABHD2 ABHD3 ABI2 ABLIM1 ABTB2 ACACA ACAD11 ACADL ACADM ACAT2 ACER3 ACIN1 ACOX1 ACSL3 ACSM5 ACSS1 ACSS2 ACTB ACTC1 ACTG1 ACTL7A ACTR2 ACTR3 ACTR3C ACVR1B ACVR2A ACVR2B ADAM11 ADAM12 ADAM17 ADAM22 ADAM28 ADAMTS2 ADAMTS5 ADAMTS6 ADCYAP1R1 ADD1 ADD3 ADGB ADGRL2 ADH6 ADHFE1 ADIPOR1 ADNP2 AEN AFAP1 AFF1 AFF2 AGAP1 AGFG1 AGL AGO1 AGO2 AGO4 AGPAT4 AGPS AGTPBP1 AHRR AHSA1 AIDA AJAP1 AKAP13 AKAP5 AKNAD1 AKT3 ALCAM ALDH16A1 ALDH1A1 ALDH1B1 ALDH2 ALG3 ALG6 ALG8 AMACR AMIGO1 AMMECR1 AMMECR1L AMOT AMPH AMZ1 ANAPC16 ANGPTL2 ANK1 ANK2 ANK3 ANKFY1 ANKHD1 ANKIB1 ANKLE2 ANKRD10 ANKRD12 ANKRD28 ANKRD34C ANKRD52 ANKS1B ANO1 ANO10 ANP32B ANTXR2 ANXA1 ANXA3 AP1AR AP1B1 AP1G1 AP1S2 AP1S3 AP2A1 AP3B1 AP3B2 AP3M1 APAF1 APBB1 APC APCDD1L APLP2 APOBEC1 APOL2 APOLD1 APP APPBP2 APPL1 AQP12A AQP12B AQP3 AQP4 ARAP2 ARF1 ARF4 ARFGEF1 ARFIP1 ARHGAP11A ARHGAP12 ARHGAP18 ARHGAP26 ARHGAP28 ARHGAP31 ARHGAP32 ARHGAP42 ARHGEF12 ARHGEF17 ARHGEF18 ARHGEF37 ARHGEF38 ARHGEF7 ARID1A ARID2 ARIH1 ARL13B ARL4D ARL5A ARL6IP1 ARL6IP5 ARL8B ARMC1 ARMC7 ARNT ARRDC4 ARSB ASAP1 ASB11 ASB4 ASB5 ASB7 ASCL4 ASNSD1 ASPA ASPH ASXL2 ASXL3 ASZ1 ATAD1 ATAD2B ATAT1 ATF2 ATF3 ATF5 ATF6 ATF7 ATF7IP2 ATG12 ATG4A ATG7 ATL2 ATM ATOX1 ATP11B ATP13A2 ATP1A1 ATP1B1 ATP1B2 ATP1B3 ATP2A2 ATP2B2 ATP2B3 ATP2B4 ATP6AP1 ATP6V1D ATP6V1E1 ATP6V1G2 ATP6V1H ATP7A ATP7B ATP9A ATRNL1 ATXN1 ATXN1L ATXN2 ATXN7L1 ATXN7L3 AUTS2 AVL9 AXIN2 AZI2 B3GAT2 B3GNT5 B4GALT2 BAALC BAG3 BAG5 BAG6 BARD1 BAZ2A BBC3 BBOX1 BBS4 BBX BCAT1 BCHE BCL10 BCL11B BCL2L11 BCL2L13 BCL2L14 BCL2L15 BCL9 BEAN1 BEGAIN BEND4 BFSP2 BICD1 BMAL2 BMF BMI1 BMP2K BMP6 BMP7 BMPR1A BMPR2 BNIP3 BNIP3L BOD1L1 BORCS6 BPTF BRCA1 BRCA2 BRD1 BRD8 BRD9 BRINP3 BRIX1 BRK1 BROX BRWD1 BRWD3 BSDC1 BTBD3 BTBD7 BTF3L4 BZW1 C19orf12 C2CD4A C6 C8orf33 CA12 CA8 CABYR CACNA2D1 CACNB2 CACNB4 CADM2 CALB1 CALCB CALHM3 CALM1 CAMK1D CAMKK1 CAMKK2 CAMSAP2 CAMTA1 CAND1 CANX CAPN6 CAPN7 CAPN8 CAPN9 CAPRIN1 CAPRIN2 CARD8 CARF CARM1 CASC3 CASK CASKIN2 CASP10 CASP3 CASR CAST CASZ1 CAV2 CBFB CBR4 CBX2 CBX5 CC2D1B CCDC117 CCDC121 CCDC126 CCDC141 CCDC148 CCDC150 CCDC163 CCDC171 CCDC18 CCDC180 CCDC186 CCDC33 CCDC47 CCDC50 CDKN1B CDKN1C CFAP210 CFAP263 DDIT4 ESR1 FOS GOLM2 ICAM1 ITPRID1 KIT MMP1 MTRFR NKAPD1 PIK3R1 POPDC1 PPP2R2A PTEN RIMOC1 SOD2 STAT5A TBK1 TIMP3 WASHC3 ZNG1A ZNG1B ZNG1E ZNG1F
Column: jcav10p2520s2.xlsx-total_validated_1577_genes-A4GNT_2
Caption: Supplementary table 1  Click here for additional data file

Genes (1499): A4GNT AADAC AADACL2 ABCA1 ABCA8 ABCB11 ABCB5 ABCC5 ABCD2 ABCG2 ABCG4 ABCG8 ABHD10 ABHD2 ABHD3 ABI2 ABLIM1 ABTB2 ACACA ACAD11 ACADL ACADM ACAT2 ACER3 ACIN1 ACOX1 ACSL3 ACSM5 ACSS1 ACSS2 ACTB ACTC1 ACTG1 ACTL7A ACTR2 ACTR3 ACTR3C ACVR1B ACVR2A ACVR2B ADA2 ADAM11 ADAM12 ADAM17 ADAM22 ADAM28 ADAMTS19 ADAMTS2 ADAMTS5 ADAMTS6 ADCYAP1R1 ADD1 ADD3 ADGB ADGRL2 ADH6 ADHFE1 ADIPOR1 ADNP2 AEN AFAP1 AFF1 AFF2 AGAP1 AGFG1 AGFG2 AGL AGO1 AGO2 AGO3 AGO4 AGPAT1 AGPAT4 AGPS AGTPBP1 AHNAK AHRR AHSA1 AIDA AJAP1 AKAP13 AKAP5 AKIRIN1 AKNAD1 AKT3 ALCAM ALDH16A1 ALDH1A1 ALDH1B1 ALDH2 ALG3 ALG6 ALG8 ALPK3 AMACR AMIGO1 AMMECR1 AMMECR1L AMOT AMPH AMZ1 ANAPC16 ANGPTL2 ANK1 ANK2 ANK3 ANKFY1 ANKHD1 ANKIB1 ANKLE2 ANKRD10 ANKRD12 ANKRD28 ANKRD34C ANKRD52 ANKS1B ANO1 ANO10 ANP32B ANTXR2 ANXA1 ANXA3 AP1AR AP1B1 AP1G1 AP1S2 AP1S3 AP2A1 AP3B1 AP3B2 AP3M1 APAF1 APBB1 APC APCDD1L APLP2 APOBEC1 APOL2 APOLD1 APP APPBP2 APPL1 AQP12A AQP12B AQP3 AQP4 ARAP2 ARF1 ARF4 ARFGEF1 ARFIP1 ARHGAP11A ARHGAP12 ARHGAP18 ARHGAP26 ARHGAP28 ARHGAP31 ARHGAP32 ARHGAP35 ARHGAP42 ARHGAP5 ARHGEF12 ARHGEF17 ARHGEF18 ARHGEF37 ARHGEF38 ARHGEF7 ARID1A ARID2 ARIH1 ARIH2 ARK2N ARL13B ARL4D ARL5A ARL6IP1 ARL6IP5 ARL8B ARMC1 ARMC7 ARNT ARRDC4 ARSB ASAP1 ASB11 ASB4 ASB5 ASB7 ASCL4 ASNSD1 ASPA ASPH ASXL2 ASXL3 ASZ1 ATAD1 ATAD2B ATAD5 ATAT1 ATF2 ATF3 ATF4 ATF5 ATF6 ATF7 ATF7IP2 ATG12 ATG4A ATG7 ATL2 ATL3 ATM ATOSA ATOX1 ATP11B ATP13A2 ATP1A1 ATP1B1 ATP1B2 ATP1B3 ATP2A2 ATP2B2 ATP2B3 ATP2B4 ATP5PB ATP6AP1 ATP6V1D ATP6V1E1 ATP6V1G1 ATP6V1G2 ATP6V1H ATP7A ATP7B ATP9A ATRNL1 ATXN1 ATXN1L ATXN2 ATXN7L1 ATXN7L3 AUTS2 AVL9 AXIN2 AZI2 B3GALNT2 B3GAT2 B3GNT5 B4GALT2 B4GALT5 BAALC BACE2 BAG3 BAG5 BAG6 BARD1 BAZ2A BBC3 BBOX1 BBS4 BBX BCAR1 BCAT1 BCHE BCL10 BCL11B BCL2L11 BCL2L13 BCL2L14 BCL2L15 BCL2L2 BCL9 BCOR BEAN1 BECN1 BEGAIN BEND4 BFSP2 BICD1 BICD2 BIRC3 BIRC6 BMAL2 BMF BMI1 BMP2K BMP6 BMP7 BMPR1A BMPR2 BNIP3 BNIP3L BOD1L1 BORCS6 BPTF BRAP BRCA1 BRCA2 BRD1 BRD2 BRD8 BRD9 BRINP3 BRIX1 BRK1 BROX BRWD1 BRWD3 BSDC1 BTBD3 BTBD7 BTF3L4 BTG2 BUB1B BZW1 BZW2 C15orf40 C18orf32 C19orf12 C1orf198 C1orf35 C2CD4A C6 C6orf89 C8orf33 CA12 CA8 CABYR CACNA2D1 CACNB2 CACNB4 CAD CADM2 CALB1 CALCB CALHM3 CALM1 CAMK1D CAMKK1 CAMKK2 CAMSAP2 CAMTA1 CAND1 CANX CAPN6 CAPN7 CAPN8 CAPN9 CAPRIN1 CAPRIN2 CARD8 CARF CARM1 CASC3 CASK CASKIN2 CASP10 CASP3 CASR CAST CASZ1 CAV2 CAVIN3 CBFB CBR4 CBX2 CBX5 CC2D1B CCDC117 CCDC121 CCDC126 CCDC141 CCDC142 CCDC148 CCDC150 CCDC163 CCDC171 CCDC18 CCDC180 CCDC186 CCDC33 CCDC47 CCDC50 CCN1 CCND1 CCND2 CCNJ CCSAP CCSER1 CCT3 CCT5 CD164 CD4 CD81 CDC25C CDC27 CDH2 CDK1 CDK18 CDK2AP1 CDK5R1 CDK6 CDKL5 CDKN1B CDKN1C CDKN2AIP CDKN2B CDS2 CDV3 CEBPD CELSR2 CEMIP2 CENPT CEP170 CEP250 CEP350 CERS2 CFAP210 CFAP263 CHCHD2 CHD3 CHORDC1 CHST3 CHSY1 CIAPIN1 CILK1 CKAP2 CLASP1 CLCN3 CLDN11 CLDN23 CLDND1 CLIC1 CLIC4 CLN8 CLP1 CMBL CNN2 CNNM4 CNOT1 CNOT9 CNRIP1 COG5 COIL COL5A2 COPA COPZ1 CORO1A CORO1C COX15 CPD CPSF6 CREBL2 CREBZF CRKL CROT CS CSAG1 CSNK1G1 CSNK2A1 CSRNP2 CSTF2T CTCF CTDSPL CTDSPL2 CTNNB1 CTPS2 CTTN CUL3 CUL4A CXCL12 CXorf38 CYBB CYP1B1 DAB2IP DAG1 DARS2 DAXX DAZAP1 DBN1 DBNL DCAF7 DCN DCTN5 DCUN1D1 DDAH1 DDIT4 DDX17 DDX20 DDX21 DDX3X DDX3Y DDX6 DEGS1 DEK DENR DERA DERL2 DGKE DHX15 DHX8 DICER1 DIRAS1 DIRAS3 DKC1 DKK2 DMWD DNAJB14 DNAJC10 DNMT3A DOCK5 DPH2 DPP8 DPYSL2 DST DSTYK DUSP19 DVL2 DYNC1H1 DYNC2I2 DYNLT2B DYRK1A DYRK2 DYRK3 E2F3 EAF1 ECPAS EEF1A1 EEF1D EEF2 EFNA1 EHD2 EIF1 EIF1AD EIF2AK1 EIF2S1 EIF2S3 EIF3B EIF3E EIF3I EIF4EBP2 EIF4G3 EIF5A2 ELAVL2 ELF1 ELK4 ELOB ENO1 ENTPD1 EPB41L2 EPM2A ERBB3 ERBB4 ERC1 ERC2 ERCC4 ERCC6L ERLIN1 ERO1B ESF1 ESR1 ETNK1 ETS1 ETS2 ETV3 ETV5 EVL EXO5 EXOC8 EXOSC1 EXOSC10 EZR FAABTP FAF2 FAM168B FAM199X FAM222B FAM53B FAM53C FARSA FASN FAT1 FBN3 FBXL18 FBXO21 FBXO28 FBXO3 FBXW2 FERMT2 FERMT3 FGF2 FICD FLNA FLT1 FMR1 FNDC3A FNDC3B FNIP2 FOS FOXC1 FOXN2 FOXO1 FOXO3 FOXP1 FPGS FRAT2 FRK FRS2 FSCN1 FUBP1 FUS FUT8 FYTTD1 G3BP1 GALNT3 GANAB GATAD2B GCN1 GDI1 GDI2 GEN1 GGCT GID8 GJA1 GLO1 GLRX5 GLYR1 GMNN GNAI2 GNAI3 GNB1 GNB4 GNG12 GNS GOLM2 GOSR1 GPR107 GPX1 GRB10 GSE1 GTF2B GTF2E1 GTF2H1 GTF3C5 H1-10 H2AC20 H2AC4 H2AC6 H2AC8 H3-3B H3C1 H3C11 H3C12 H3C13 H3C14 H3C15 H3C2 H3C3 H3C4 H3C6 H4C15 HADHA HAPSTR1 HAUS8 HCFC1 HDAC2 HDGF HDLBP HECTD1 HECTD2 HEG1 HELLS HERC2 HERC4 HES1 HES4 HEXIM1 HIPK1 HIPK2 HIPK3 HIVEP1 HMBOX1 HMG20A HMGA1 HMGB2 HMGCS1 HMGXB4 HNRNPA0 HNRNPA1 HNRNPA2B1 HNRNPD HNRNPF HNRNPH1 HNRNPU HOOK3 HOXA10 HOXA13 HOXA9 HOXB5 HOXB7 HOXC10 HSP90AA1 HSP90B1 HSPA14 HSPA1A HSPA1B HSPA5 HSPA8 HTRA2 HUWE1 HYCC2 HYOU1 IARS1 ICAM1 IFIT2 IFRD1 IGFBP4 ILK INPP4B INSIG1 IPO11 IPO5 IQCE IQCJ-SCHIP1 IRAK1 IRF2BP2 IRGQ IRS4 ISCA1 ISG20L2 ITGA8 ITGB8 ITPRID1 JAK3 JTB KARS1 KCNAB3 KCTD12 KDELR2 KDM5B KHSRP KIAA0040 KIF16B KIF3B KIF4A KIF5C KIT KITLG KLF9 KLHDC10 KLHL15 KLHL24 KLHL27 KLHL8 KMT2C KMT2D KMT5B KNSTRN KPNA1 KPNA2 KPNA4 KPNA6 KPNB1 LAMC1 LAMTOR5 LARP4 LARP4B LDHA LDHB LEPROT LGALS3BP LGTN LHFPL2 LIFR LIMS1 LIN7C LMBR1 LNPEP LPCAT1 LRATD1 LRP10 LRP6 LRSAM1 LSM14A LTAP1 LTBP2 LUC7L2 LYN LYPLA1 LYRM4 LYSMD1 MACF1 MAGED1 MAK16 MAML1 MAP1B MAP3K10 MAP3K2 MAP3K4 MAPK10 MARK1 MARVELD1 MAT2A MAZ MBD2 MBD3 MBNL1 MCEE MCM3 MCM3AP MCM7 MDFIC MDH2 MDM2 MDN1 MEA1 MEGF9 MEOX2 MESD METAP2 METTL17 METTL2B MEX3A MFAP3 MFF MFN2 MGAT2 MGAT4B MGMT MIA3 MIDEAS MIDN MIEN1 MIER3 MIGA1 MINK1 MKI67 MKKS MLEC MLLT6 MME MMGT1 MMP1 MMP2 MMRN1 MOB1A MORF4L1 MPZL1 MROH1 MROH8 MRPL19 MSH6 MSN MTA2 MTA3 MTERF4 MTF1 MTOR MTRFR MTSS2 MXD1 MYBL1 MYC MYH9 MYLIP MYO10 MYOF NABP2 NACC2 NAIP NAPA NAPEPLD NARS1 NCAPD2 NCKAP5L NDC1 NDFIP1 NDUFA1 NDUFB5 NDUFS1 NDUFV3 NEK7 NFATC3 NFIC NFS1 NFYA NFYB NFYC NGRN NHLRC3 NHSL1 NKAPD1 NKRF NKTR NLE1 NLK NME2 NMT1 NOAZFP NOL11 NOLC1 NOP58 NOTCH2 NPTN NR2C2AP NRP1 NSD1 NSMF NSUN5 NT5DC2 NUCKS1 NUCLEOLIN NUF2 NUFIP2 NUP205 NUP210 NUP43 NUP58 NUP88 NUP93 OAT OAZ2 OBI1 ODC1 OGFOD1 OIP5 OLA1 ORMDL3 OSBPL10 OSBPL8 OSTM1 OTOG OXR1 P2RX4 PABPC1 PABPC3 PACS2 PAFAH1B2 PAIP2 PAK1 PALB2 PAN2 PANK3 PAQR4 PARK7 PBX2 PCBP2 PCDHA1 PCDHA10 PCDHA11 PCDHA12 PCDHA13 PCDHA2 PCDHA3 PCDHA4 PCDHA5 PCDHA6 PCDHA7 PCDHA8 PCDHAC1 PCDHAC2 PCDHGA4 PCNT PDE7B PDE8B PDGFA PDGFD PDIK1L PDS5A PDXDC1 PEAR1 PEBP1 PEG10 PELI2 PELO PER2 PEX1 PEX19 PFAS PFDN6 PFN1 PGBD4 PGK1 PGPEP1 PHACTR4 PHAX PHC2 PHF1 PHF10 PHF12 PHF21A PHRF1 PIGQ PIK3R1 PIN4 PIP5K1A PITPNA PITPNM1 PIWIL1 PKIA PKM PKP2 PLEKHA3 PLIN3 PLOD2 PLP2 PLS3 PLXNB2 PLXNC1 PLXND1 PMP22 PNRC2 POFUT1 POFUT3 POGZ POLD2 POLE POLG POLR2A POM121 POMGNT1 POPDC1 POU3F2 PPAT PPFIA1 PPIA PPM1H PPP1R14C PPP1R15A PPP1R15B PPP1R2 PPP2CB PPP2R1A PPP2R2A PPP3CA PPP4R2 PPP6C PPRC1 PRDM1 PRDM16 PRDX4 PRELID1 PRICKLE4 PRKAA2 PRKAB2 PRMT2IP PRPS1 PRPS1L1 PRR14L PRRC2A PRRG1 PSIP1 PSMB5 PSMC4 PSMD12 PSMD4 PSME3 PTBP3 PTCD3 PTDSS2 PTEN PTPN11 PTPRE PTPRF PTPRJ PTPRM PURB PXN QKI QSER1 RAB11FIP2 RAB1A RAB5B RAB5C RABL6 RACGAP1 RAD51 RAF1 RAI14 RANBP10 RANBP2 RAP1GAP2 RAPH1 RARS2 RASEF RASSF3 RB1 RBBP7 RBFOX2 RBM10 RBM15B RBM17 RBM28 RBM3 RBM33 RBM39 RBM4 RBM6 RBMS1 RBMS2 RBPJ RBSN RC3H1 RC3H2 RCHY1 RCN2 RCSD1 RECK RELT RETREG3 REV3L RFC1 RFESD RFX7 RGMB RHOA RIF1 RIMOC1 RNF10 RNF19A RNF20 RNF215 RNF24 RNF26 RNF4 RNF44 RNPS1 RO60 RPL12 RPL15 RPL21 RPL41 RPL8 RPLP0 RPRD2 RPS14 RPS17 RPS2 RPS24 RPS7 RREB1 RRP12 RUNDC3B RUNX1 RUNX2 SACK1D SACK1G SAP30L SAPCD2 SAR1A SART1 SATB1 SCAF8 SCARB2 SCD SDC1 SDC2 SDCBP SDHA SEC23A SEC24B SEC24C SECISBP2L SEH1L SELE SEMA6D SEPHS1 SERBP1 SERINC1 SERINC3 SERPINH1 SERTAD2 SERTAD4 SESN2 SESN3 SETD1B SETD5 SF1 SF3B3 SF3B6 SFT2D2 SFT2D3 SFXN1 SGPL1 SGTA SGTB SHISA2 SHLD2 SIRT1 SIX1 SKI SKIC2 SKIC8 SLAMF6 SLC10A7 SLC16A6 SLC19A3 SLC20A1 SLC25A10 SLC25A36 SLC25A44 SLC25A51 SLC30A1 SLC30A7 SLC35A2 SLC35D1 SLC35F6 SLC37A4 SLC38A1 SLC39A6 SLC39A9 SLC40A1 SLC44A1 SLC4A7 SLC6A9 SLC71A1 SLC7A11 SLC7A6 SLF2 SLFN11 SMAD5 SMARCA4 SMARCA5 SMC1A SMC2 SMC6 SMCHD1 SNAP23 SNRPB SNRPD1 SNTB2 SNX4 SOCS1 SOCS3 SOD2 SON SORT1 SOX11 SP2 SPAG5 SPAG9 SPARC SPATS2L SPRY4 SPRYD3 SPTBN2 SPTSSA SQSTM1 SREBF2 SRP68 SRRM2 SRRT SRSF2 SS18 SSH2 SSR3 SSU72 SSX2IP STAMBP STAT5A STC1 STK39 STMN1 STN1 STOX2 STRN STX3 SUCLG1 SUN2 SUPT16H SV2A TAB3 TACC1 TAF3 TAF6L TANGO6 TAOK1 TATDN2 TAX1BP1 TBK1 TBL1XR1 TCEAL1 TCERG1 TCF12 TCF3 TCF4 TCOF1 TDRP TENT5A TET2 TEX10 TFAP2A TFG TFRC THBS1 THOP1 TIAM1 TIAM2 TICAM1 TIMM50 TIMP2 TIMP3 TIPARP TLE3 TLE4 TLK1 TLN1 TMBIM6 TMCC1 TMED5 TMED7 TMED7-TICAM2 TMEM127 TMEM132B TMEM168 TMEM183A TMEM201 TMEM245 TMEM248 TMEM59 TMEM64 TMOD3 TMUB1 TNFSF10 TNIP1 TNKS2 TNPO2 TNRC18 TNRC6B TOB2 TOM1 TOMM20 TOP1 TOP3A TOPORS TOR1AIP1 TP53 TP53BP2 TP53INP1 TPCN1 TPD52 TPD52L2 TPM2 TRAF4 TRAM1 TRAP1 TRAT1 TRIM28 TRIM32 TRIM33 TRIM35 TRIM44 TRIM5 TRIM71 TRIP12 TRMO TRMT5 TRPC3 TRPS1 TSC22D2 TSC22D3 TSN TSPAN13 TSPAN17 TUB TUBA1C TXLNA TXLNG TXN UBA1 UBA3 UBC UBE2D1 UBE2J1 UBE2J2 UBE2N UBE3C UBE4A UBIAD1 UBN2 UBQLN2 UBR4 UBR7 UBTD2 UBXN2B UGCG UHRF1 UHRF2 ULK3 UNC13B UNC5C UQCR10 UROD USP15 USP18 USP28 USP34 USP36 USP8 USP9X UTP14A UTP6 VANGL1 VAPB VCAN VCL VCP VEZF1 VGLL4 VPS13A VPS16 VPS53 WAPL WASF2 WASHC3 WDR6 WDR75 WDR82 WEE1 WSB2 WWTR1 XBP1 XPO6 XRCC6 XRN1 YES1 YLPM1 YOD1 YPEL3 YWHAB YWHAE YWHAG YWHAH YY1 YY1AP1 ZBTB10 ZBTB18 ZBTB33 ZBTB35 ZBTB37 ZBTB44 ZBTB5 ZBTB7A ZC3H11A ZC3H15 ZC3H7B ZCCHC14 ZCCHC24 ZCCHC9 ZEB2 ZFAND3 ZFAND5 ZFAND6 ZFHX3 ZFP1 ZFP30 ZFP36L1 ZFP36L2 ZFR ZFYVE9 ZIK1 ZKSCAN8 ZMYND11 ZNF106 ZNF121 ZNF197 ZNF226 ZNF227 ZNF236 ZNF275 ZNF292 ZNF35 ZNF367 ZNF451 ZNF460 ZNF510 ZNF571 ZNF616 ZNF629 ZNF638 ZNF652 ZNF681 ZNF708 ZNF711 ZNF714 ZNF749 ZNF76 ZNF770 ZNF772 ZNF805 ZNF91 ZNG1A ZNG1B ZNG1E ZNG1F ZNRD2 ZRANB1 ZSWIM6 ZW10 ZYX
Column: jcav10p2520s2.xlsx-total_validated_1577_genes-ZFYVE16_2; jcav10p2520s2.xlsx-total_validated_1577_genes-ZFYVE16_3
Caption: Supplementary table 1  Click here for additional data file

Paper: PMC6584338 (part 2 of 3)
